Paper: PMC13617198
Source: Rummagene, which extracts columns of genes from supplementary tables. Genes are given as human symbols even where the study used another organism, and not in the table's order.

Column: ACEL-25-e70734-s001.xlsx-Table_S6_Module_lists-Table_S6_Assignment_of_autophagy-related_genes_to_GO_biological_Process_modules_and_regulatory_categories
Genes (236): ACP2, ACP4, AFG2B, AKT1, AKT2, AMBRA1, AP5M1, AP5S1, ARL8A, ARL8B, ATG10, ATG101, ATG12, ATG13, ATG14, ATG16L1, ATG16L2, ATG2A, ATG2B, ATG3, ATG4A, ATG4B, ATG4C, ATG4D, ATG5, ATG7, ATG9A, ATG9B, ATP13A2, ATP2A2, ATP6V0D1, ATP6V0D2, ATP6V1A, ATP6V1C1, ATP6V1C2, BECN1, BECN2, BMAL1, BMF, BNIP3, BORCS5, CALCOCO2, CD68, CDIP1, CLEC16A, CLN5, CST7, CTSA, CTSB, CTSC, CTSF, CTSH, CTSK, CTSL, CTSO, CTSS, CTSV, CTSW, CTSZ, CYB561, CYB561A3, CYBRD1, DAP, DAPL1, DEPDC5, DEPP1, DRAM1, DRAM2, EEF1A1, EI24, ELAPOR1, EMC6, EPDR1, EPG5, FIS1, FUCA1, FUCA2, FUNDC1, FUNDC2, FYCO1, GAA, GABARAP, GABARAPL1, GABARAPL2, GALC, GFAP, GLMP, GPR137, GPR137B, GPR137C, HEXA, HEXB, HPS6, IRGM, KAT6A, LAMP1, LAMP2, LAMP3, LAMP5, LAMTOR4, LAMTOR5, LAPTM4A, LAPTM4B, LAPTM5, LITAF, LITAFD, LIX1, LIX1L, MAN2B2, MAP1LC3A, MAP1LC3B, MAP1LC3B2, MAP1LC3C, MARCHF1, MARCHF8, MCOLN1, MCOLN2, MCOLN3, MTM1, MTMR3, MTMR4, MTMR9, MTOR, NAPSA, NBR1, NCOA4, NCOR1, NPRL2, NPRL3, NRBF2, NSFL1C, OPTN, PHB2, PHF23, PI4K2A, PI4K2B, PIK3C3, PIK3R4, PINK1, PIP4P1, PIP4P2, PLA2G15, PPT1, PPT2, PRKN, RAB19, RAB1A, RAB1B, RAB23, RAB24, RAB33A, RAB33B, RAB35, RAB43, RAB7A, RAB7B, RAB9A, RAB9B, RAC1, RARA, RB1CC1, RETREG1, RMC1, RNF19B, RPTOR, RRAGA, RRAGB, RRAGC, RRAGD, RTN3, RUBCN, RUBCNL, SESN1, SESN2, SESN3, SIDT1, SIDT2, SLC11A1, SLC11A2, SLC15A3, SLC38A9, SLC46A3, SLC48A1, SNX30, SNX4, SNX7, SPATA18, SPPL2A, SPPL2B, SPPL2C, SQSTM1, STARD3, STARD3NL, STBD1, STING1, STX12, SVIP, TBC1D12, TBC1D14, TGFBRAP1, TINAG, TINAGL1, TM6SF1, TMEM192, TMEM39A, TMEM59, TMEM79, TP53, TP53INP1, TP53INP2, TPCN1, TPCN2, TRIM13, TRIM23, UBQLN2, UBXN2A, UBXN2B, ULK1, ULK2, ULK3, UNC93B1, VCP, VPS13A, VPS16, VPS33A, VPS39, VPS41, VPS4A, VTI1B, WAC, WDFY3, WDR24, WDR45, WDR45B, WIPI1, WIPI2
